Paper: PMC10023659 (part 7 of 8)
Source: Rummagene, which extracts columns of genes from supplementary tables. Genes are given as human symbols even where the study used another organism, and not in the table's order.

Column: 41398_2023_2392_MOESM4_ESM.xlsx-HAL_hi_DGE_Macaque-Unnamed_2
Caption: significant enrichment of terms related to immunological processes, metabolism, and synaptic transmission (Supplementary Fig. **S3**)  Supplementary Table S3
Genes (1794): A2ML1, ABCC9, ABCD1, ABHD15, ABHD5, ABHD8, ABI2, ABI3, ACAD9, ACAP3, ACAT2, ACSL3, ACSL4, ACSL6, ACTR2, ACVR2A, ADAM12, ADAMTS10, ADAMTS2, ADARB2, ADAT3, ADCY5, ADGRE5, ADGRG2, ADGRL3, AFAP1, AFF3, AFTPH, AGBL4, AGK, AGL, AGR3, AHR, AIFM3, AIG1, AJM1, AKAP11, AKAP6, AKTIP, ALDH1L2, ALDOC, ALG10, ALG13, ALS2, AMD1, AMIGO1, AMIGO2, AMN1, AMZ1, ANAPC10, ANAPC4, ANGPT2, ANGPTL1, ANGPTL2, ANKDD1B, ANKRD11, ANKRD12, ANKRD13A, ANKRD13B, ANKRD17, ANKRD34C, ANKRD50, ANKRD62, ANKRD7, ANO2, ANO8, ANTXR1, AOAH, AP1G2, AP2B1, AP3M2, APBA1, APC2, API5, APLP2, APP, APTX, AQP6, ARAP1, ARAP2, AREL1, ARFGAP3, ARG2, ARHGAP25, ARHGAP28, ARHGAP39, ARHGEF10L, ARHGEF25, ARHGEF3, ARID3A, ARK2N, ARL1, ARL10, ARL15, ARL5A, ARL8B, ARMC1, ARMC12, ARMC5, ARMCX3, ARPC1B, ARPIN, ARPP21, ARX, ASAP2, ASCC3, ASH1L, ASPNAT, ASXL2, ATAD2, ATF2, ATG16L1, ATG16L2, ATG2B, ATG9B, ATMIN, ATN1, ATP2A3, ATP2B1, ATP2C1, ATP6AP2, ATP6V1A, ATP8B1, ATP8B4, ATRN, AUNIP, AUTS2, AXL, B2M, B3GALNT1, B3GALT1, B3GALT2, B3GAT1, B3GNT2, B3GNT5, B4GALNT4, B4GALT1, B4GALT6, BAG4, BANF1, BCCIP, BCKDHB, BCL11B, BCL7B, BCL9L, BCO2, BDNF, BEGAIN, BHLHE40, BICDL2, BICRA, BIRC6, BLOC1S3, BLTP1, BLTP2, BLTP3B, BNIP3L, BOC, BORCS8, BRCC3, BRD1, BRINP1, BTBD10, BTBD8, BTF3L4, BZW1, C10orf88, C11orf42, C12orf71, C15orf40, C16orf89, C17orf58, C1QC, C1QL1, C1QL2, C1orf35, C1orf56, C22orf23, C3orf38, C6orf52, C6orf62, C6orf89, CAB39, CABP1, CABP4, CACNA1B, CACNA1H, CACNA2D1, CACNB4, CACNG3, CADPS2, CALB2, CALHM3, CALN1, CAMSAP2, CAMSAP3, CAND1, CAP2, CAPG, CAPN15, CAPRIN1, CAPRIN2, CAPS, CARD14, CASD1, CASKIN1, CASKIN2, CAVIN3, CBFA2T3, CBFB, CBX4, CC2D1A, CCDC102A, CCDC107, CCDC137, CCDC154, CCDC157, CCDC169-SOHLH2, CCDC25, CCDC74A, CCDC81, CCDC83, CCDC90B, CCDC97, CCK, CCKBR, CCNA2, CCNB1, CCNE2, CCNT1, CCSAP, CD101, CD200, CD47, CD48, CD68, CD72, CD74, CD81, CD82, CD83, CD93, CD99, CDC34, CDC50A, CDC73, CDH10, CDH2, CDH3, CDH5, CDH8, CDHR1, CDK14, CDK5R2, CDK7, CDKL5, CDKN1A, CDKN3, CDV3, CELF2, CEMIP2, CENPS-CORT, CEP170, CEP170B, CEP19, CEP43, CERS6, CERT1, CFAP251, CFAP54, CFD, CGN, CHCHD3, CHIC1, CHMP2B, CHMP6, CHN1, CHODL, CHRNA1, CHST1, CHST11, CHST3, CHST7, CHSY1, CHSY3, CHTF18, CIAO1, CIITA, CIMIP6, CISD1, CKAP2L, CKLF, CLASP2, CLCN3, CLCN4, CLDN23, CLEC3A, CLEC4A, CLEC7A, CLIC5, CLN5, CLTA, CLTC, CMTM4, CNKSR2, CNMD, CNNM3, CNTFR, CNTNAP5, CNTROB, COBL, COG2, COL18A1, COL19A1, COL1A1, COL25A1, COL2A1, COL4A1, COL4A6, COPB2, COPG1, COPS8, COQ2, COTL1, CPEB4, CPQ, CPSF3, CRACD, CRAMP1, CRB3, CREBZF, CRHR2, CRIP3, CRTC1, CSAD, CSDC2, CSF1, CSF1R, CSNK1G2, CSNK2A3, CSPG5, CSRNP1, CSRNP3, CSRP2, CSTF3, CTDP1, CTRL, CTTNBP2NL, CTU1, CTXN3, CUEDC1, CUL1, CUL3, CUL5, CWC22, CXADR, CXCL10, CXCL16, CYB5B, CYB5R2, CYB5R4, CYBA, CYCS, CYLD, CYP19A1, CYP27A1, CYP2F1, CYP2R1, CYP4X1, CYRIA, CYRIB, CYS1, CYTH1, CYTH3, D2HGDH, DAB2IP, DBT, DCAF17, DCBLD2, DCHS1, DCHS2, DCLK1, DCLRE1C, DCTN4, DCUN1D1, DCUN1D4, DDHD2, DDO, DDX3X, DDX41, DDX42, DDX5, DDX50, DECR2, DENND3, DEUP1, DGCR6L, DGKB, DGKI, DHCR24, DHDH, DICER1, DIRAS2, DKK1, DLD, DLG1, DLGAP3, DLL4, DLX1, DLX2, DMD, DMKN, DMTN, DMWD, DMXL1, DMXL2, DNAAF11, DNAH3, DNAI1, DNAJA1, DNAJB11, DNAJB14, DNAJB5, DNAJC11, DNAJC2, DNAJC6, DNAL4, DNTTIP2, DOC2B, DOCK4, DOCK8, DOHH, DOP1A, DORIP1, DPH5, DPP10, DPP7, DPP8, DR1, DRD1, DRD5, DRP2, DSC1, DSC2, DSEL, DTNBP1, DUSP11, DUSP22, DUSP4, DUSP5, DUSP6, DYDC2, DYNC1LI1, DYNLT1, DYNLT5, DYRK1A, EBAG9, EBP, ECD, ECHDC3, ECPAS, EDARADD, EDEM3, EDN3, EEIG2, EFCAB7, EFR3A, EGFR, EGR1, EGR2, EHBP1L1, EHMT1, EIF1AY, EIF2S1, EIF3F, EIF4A1, EIF4E, EIF4EBP3, EIF4G2, ELFN1, ELFN2, ELP1, ELP4, EMID1, EML2, EML6, EMSY, ENDOG, ENO1, EPHA3, EPHA5, EPHX4, EPN1, ERAP1, ERAP2, ERCC4, ERCC6L, ERGIC2, ERP44, ERRFI1, ESD, ESR2, ESYT2, ETF1, ETNPPL, ETS2, ETV3, EVI5L, EXOC5, EXOG, EXOSC5, EXOSC9, FAM111A, FAM117B, FAM13C, FAM199X, FAM204A, FAM20A, FAM3C, FAP, FAR1, FAT4, FAXC, FBF1, FBLN1, FBRSL1, FBXL18, FBXO11, FBXO17, FBXO32, FBXO33, FBXO9, FBXW4, FBXW7, FBXW8, FCER1G, FDFT1, FDPS, FERMT3, FGD5, FGF12, FGFBP3, FGFR1, FGFR3, FGFRL1, FIG4, FIRRM, FIZ1, FKBP10, FKBP8, FKTN, FLI1, FLRT2, FN3KRP, FNDC9, FOXC1, FOXP4, FRAT2, FRMPD2, FRY, FUT8, FUT9, FZD3, G3BP2, GABRA1, GABRA4, GABRB2, GABRE, GADD45A, GADD45B, GALC, GALNT11, GAMT, GARNL3, GAS6, GASK1B, GATD3, GBP1, GBP3, GCC1, GCC2, GDE1, GDF1, GDPD2, GDPGP1, GEMIN8, GET4, GFPT1, GGA1, GGACT, GGN, GGPS1, GIGYF1, GIMAP4, GIMAP6, GIMAP8, GINS1, GK, GLB1, GLCE, GLMN, GLMP, GLRA3, GLS, GMEB1, GMEB2, GMPPA, GNA11, GNAI1, GNAQ, GNPDA2, GNPNAT1, GOLGA7, GOLGB1, GOLT1B, GPATCH2L, GPI, GPM6B, GPR143, GPR146, GPR150, GPR158, GPR180, GPR3, GPR88, GPRC5B, GPRIN1, GPSM1, GPT, GPX4, GRAP, GRIA2, GRIA3, GRK4, GRM5, GRM8, GRPEL1, GRTP1, GSG1L2, GSK3B, GSN, GTPBP4, GTPBP8, GUCY2C, GYG2, GYS1, H1-1, H1-10, H6PD, HAMP, HAPLN4, HBS1L, HCCS, HCN1, HCN2, HDAC1, HDAC2, HDAC4, HDAC9, HEATR3, HECA, HECTD1, HECTD2, HEG1, HELLS, HELZ2, HERC1, HES5, HGS, HHATL, HIBADH, HIF3A, HINT3, HIVEP1, HIVEP2, HK2, HLA-DMA, HLA-DMB, HLA-DPA1, HLA-E, HLX, HMGCR, HMGCS1, HRH3, HS1BP3, HS2ST1, HS6ST1, HSD17B12, HSD17B6, HSD17B7, HSD3B7, HSF2, HSP90AB1, HSPA12B, HSPA13, HSPA4, HSPA8, HSPG2, HSPH1, HTR1F, HTR2A, HTR2C, HYCC2, IARS1, ID2, ID4, IDH1, IDI1, IFI16, IFI44, IFT22, IFT80, IGDCC3, IGDCC4, IGFBP3, IGFLR1, IGIP, IGLL1, IGSF6, IKZF1, IKZF4, IL18, IL1RAP, IL6R, IL7R, ILF2, IMP4, ING2, INKA1, INO80B, INPP5B, INPP5E, INPP5F, INSYN2A, INTS8, IPO11, IPO5, IPO7, IQGAP2, IQSEC3, IRAG1, IREB2, IRF2BP1, IRF7, IRS2, ISYNA1, ITFG1, ITGAL, ITGB2, ITGB5, ITGB7, ITIH4, ITM2A, ITPR1, ITSN2, JAKMIP1, JAZF1, JDP2, JHY, JKAMP, JMY, JPH3, JUN, KANK2, KANK3, KBTBD12, KBTBD2, KBTBD3, KCNC1, KCNC2, KCNC4, KCNH5, KCNIP2, KCNJ12, KCNJ3, KCNJ9, KCNK1, KCNK6, KCNMA1, KCNN1, KCNQ2, KCNV1, KCTD12, KCTD16, KDM2B, KDM4B, KHDC4, KIAA0753, KIAA0825, KIAA1328, KIAA1614, KIAA1755, KIAA2012, KIDINS220, KIF18A, KIF1B, KIF26B, KIF2A, KIF3A, KIFC2, KLF10, KLF2, KLF6, KLHDC10, KLHDC9, KLHL1, KLHL18, KLHL2, KLHL21, KLHL26, KLHL29, KLHL32, KLHL42, KMT5B, KNDC1, KPNA2, KPNA6, KRABD1, KRABD4, KRAS, KSR2, LACTB2, LARP4, LCP1, LDLR, LDLRAD3, LDLRAD4, LDLRAP1, LGI4, LHX2, LIG4, LIMD2, LIN7A, LIN7C, LINGO3, LIPE, LMAN2, LMBR1, LMBRD1, LMBRD2, LMO3, LMO7, LMTK1, LMTK3, LNX2, LONRF3, LOXL1, LPAR5, LRFN1, LRP10, LRP12, LRRC37A2, LRRC45, LRRC4B, LRRC7, LRRC8C, LRRCC1, LRRK1, LRRTM2, LRRTM3, LSM8, LSR, LSS, LTAP1, LTBP3, LTBP4, LTBR, LVRN, LYSMD2, LYSMD4, LYST, LZTR1, LZTS2, LZTS3, MAGEE2, MAN1C1, MAN2B1, MAN2C1, MANEA, MAP1S, MAP2K4, MAP3K10, MAP3K8, MAP6D1, MAP9, MAPK1, MAPK10, MAPK4, MAPK6, MAPK8, MAPK8IP2, MAPK9, MAPKAPK2, MARCHF7, MARK1, MARK4, MARS2, MAS1, MAST1, MAT1A, MATN2, MAX, MAZ, MBD3, MBD5, MBD6, MBNL1, MCF2L, MCOLN3, MED1, MED13, MED14, MED17, MED23, MED25, MED4, MEF2A, MEF2C, MEGF6, MEGF9, MEIOC, MEOX1, METTL13, METTL21A, MFHAS1, MFRP, MGAT3, MGAT4B, MGAT5B, MGME1, MGMT, MGST3, MIB2, MIDEAS, MIER3, MIGA1, MIMS2, MIS18A, MIS18BP1, MLLT11, MLXIP, MMP15, MMP16, MMP3, MND1, MNDA, MOB4, MORF4L2, MOSMO, MPDZ, MPEG1, MPP7, MRC2, MRPL15, MRPL18, MRPL19, MRPL20, MRPL28, MRPL4, MRPS2, MRPS30, MRTFB, MSL2, MSRB1, MSS51, MSTO1, MT3, MTA1, MTF2, MTFR1L, MTHFD1L, MTMR6, MTMR7, MTPN, MTSS1, MTTP, MUC15, MX1, MXD1, MXRA8, MYCBP2, MYCN, MYCT1, MYDGF, MYH11, MYH9, MYO3A, MYO5A, MYPOP, MYSM1, MYT1, MZF1, N4BP1, N4BP2L1, NAA15, NAA30, NAB2, NACC2, NAIP, NAMPT, NAP1L3, NAXD, NBEA, NCALD, NCAM2, NCAPD3, NCAPH, NCEH1, NCF2, NCKAP1, NCKAP1L, NCOR1, NDFIP2, NDRG3, NDUFAF4, NDUFB8, NDUFV2, NECTIN2, NEGR1, NELFA, NEMF, NEURL1, NEUROD2, NF1, NFIC, NFKBIZ, NHERF2, NHLRC1, NHSL2, NIM1K, NIP7, NIPSNAP3B, NKPD1, NKRF, NLK, NLRC5, NLRX1, NMD3, NOA1, NOL11, NOL3, NOS1AP, NOTCH1, NPEPPS, NPTN, NPY2R, NQO2, NR3C1, NRCAM, NRDC, NRIP1, NRN1, NRSN1, NRXN3, NT5C, NT5DC3, NT5M, NTHL1, NTN1, NUAK1, NUCKS1, NUDT9, NUMB, NUP155, NUP85, NUS1, NWD2, NYAP1, OARD1, OAS2, OAS3, OAT, OBI1, OBSCN, OBSL1, OFD1, OGFOD3, OLFM3, OLFML2A, OLIG1, OPN3, OPRD1, OPRM1, OR8D4, ORC2, OSBP, OSBPL1A, OSBPL8, OSMR, OXGR1, OXLD1, P4HA3, PABPC1L, PACRG, PAFAH2, PAK1, PAK5, PALD1, PALM, PALS1, PALS2, PANK3, PANX2, PAPOLG, PAPSS1, PARD3, PARP1, PARP14, PBX1, PCDH8, PCDH9, PCDHAC2, PCGF5, PCLO, PCNP, PCSK1N, PCYOX1, PCYOX1L, PDCD6IP, PDE1A, PDE1C, PDHX, PDIK1L, PDK3, PDK4, PDZD2, PEAR1, PEX5L, PGAP1, PGAP2, PGAP6, PGRMC2, PHF14, PHF2, PHF20L1, PHF6, PHF7, PHKG1, PHYHIPL, PI4K2B, PIGK, PIK3C2G, PIK3R4, PIK3R5, PIM1, PINK1, PITPNC1, PIWIL2, PJA1, PKHD1, PKN1, PLAA, PLAT, PLCB1, PLCD3, PLCL1, PLCL2, PLD4, PLEC, PLEKHA7, PLEKHO1, PLGRKT, PLIN3, PLK2, PLPPR3, PLRG1, PLXDC1, PLXNB2, PM20D1, PM20D2, PMS1, PMS2, PNLIPRP3, PODN, POFUT1, POFUT4, POLG, POLR1C, POLR1G, POLR2C, POLR3C, POMK, POMT2, PON2, POU6F2, PPARG, PPID, PPIF, PPIP5K2, PPM1A, PPP1R12A, PPP1R12C, PPP1R1B, PPP1R21, PPP1R3G, PPP1R7, PPP2R1B, PPP2R5E, PPP6C, PPT2, PRAF2, PRDM10, PRDM6, PRDM8, PRICKLE1, PRKAB2, PRKACB, PRKAR1A, PRKAR1B, PRKCE, PRKG1, PRKRA, PRKX, PRLHR, PRLR, PRMT7, PRMT9, PROM1, PROX1, PRPF3, PRR12, PRR36, PRR5, PRRG1, PSD, PSD4, PSMB10, PSMB8, PSMB9, PSMC6, PSMD1, PSMD11, PSMD12, PSME1, PSME4, PSMG3, PSTPIP1, PTCH1, PTGES2, PTGES3, PTP4A1, PTP4A3, PTPN2, PTPN21, PTPRD, PTPRG, PTPRN2, PTRH2, PUS7L, PWWP2B, PWWP3B, PXDNL, QPCTL, RAB11FIP1, RAB11FIP2, RAB11FIP3, RAB11FIP5, RAB3C, RAB5A, RABL6, RAD21L1, RADX, RAET1L, RALGAPA1, RALGAPB, RAMP2, RAMP3, RANBP6, RAP1GDS1, RAP2B, RAPGEF2, RAPGEF5, RARB, RARRES1, RASA1, RASA2, RASAL2, RASD1, RASGRF1, RB1CC1, RBBP6, RBBP8, RBM11, RBM12, RBM19, RBM26, RBM33, RBM45, RCC1, REEP4, REL, RELCH, RELL1, REPIN1, RETREG2, RFX1, RGL3, RGS1, RGS19, RGS4, RGS7BP, RHBDL1, RHEBL1, RILPL2, RIMS2, RIN1, RITA1, RLF, RMDN1, RMP64, RNASE1, RNASE6, RNASEL, RNF11, RNF128, RNF130, RNF14, RNF166, RNF167, RNF213, RNF32, RNF4, RNPEP, ROCK2, RPF1, RPGRIP1L, RPIA, RPL18, RPL36, RPLP1, RPP40, RPRD1A, RPS14, RPS17, RPS26, RPS6KA2, RPS6KA3, RPS6KA6, RPS6KB2, RRAGD, RREB1, RRM2B, RSPH1, RTF1, RTL1, RTL8B, RTN3, RTN4, RTN4RL2, RUFY3, RUNX2, RUVBL2, RXFP1, RYBP, SACS, SAMD5, SAP18, SAP30, SAR1B, SARAF, SART1, SASH3, SASS6, SAT1, SATB1, SAXO2, SBNO1, SBNO2, SC5D, SCAF1, SCAI, SCAMP1, SCAMP5, SCARF2, SCG3, SCGB3A1, SCLY, SCN2A, SCN8A, SCRIB, SCYL2, SDHAF1, SDHD, SEC23A, SEC24B, SEC24D, SEC61A2, SEL1L, SELENOI, SEMA3A, SEMA3C, SEMA3E, SEMA6C, SEPTIN14, SEPTIN7, SERBP1, SERGEF, SERINC3, SERINC5, SERPINB13, SERPING1, SERTAD1, SERTAD2, SETX, SFRP5, SGIP1, SGSM2, SH2B3, SH3BP4, SH3TC1, SHANK3, SHARPIN, SHC4, SHF, SHH, SHOC2, SIAE, SIL1, SIPA1, SIPA1L2, SIPA1L3, SIX4, SKAP2, SLC10A1, SLC10A7, SLC12A3, SLC12A7, SLC15A3, SLC16A7, SLC20A1, SLC22A14, SLC22A8, SLC24A2, SLC24A3, SLC24A4, SLC24A5, SLC25A15, SLC25A17, SLC25A20, SLC25A37, SLC25A46, SLC2A1, SLC2A13, SLC30A9, SLC35B1, SLC35B3, SLC35D1, SLC35E2B, SLC35G2, SLC38A1, SLC38A5, SLC38A6, SLC39A10, SLC39A14, SLC44A3, SLC4A10, SLC4A8, SLC4A9, SLC60A1, SLC66A1, SLC71A1, SLC7A1, SLCO2B1, SLCO5A1, SLIT2, SLITRK1, SLITRK4, SLK, SMAD6, SMAD7, SMAD9, SMCO4, SMG6, SMIM14, SMIM43, SMYD5, SNAP91, SNAPC2, SNPH, SNRPB2, SNRPD2, SNW1, SNX10, SNX13, SNX21, SOX13, SOX17, SOX2, SP110, SP8, SP9, SPACA9, SPARC, SPATA31H1, SPATA33, SPATC1L, SPCS3, SPEG, SPINT1, SPNS2, SPOCD1, SPOCK1, SPRED2, SPRED3, SPRY4, SPTB, SPTBN4, SPTY2D1, SQLE, SRC, SRPK2, SSC4D, SSX2IP, ST6GALNAC6, ST8SIA1, ST8SIA3, STAMBP, STARD3, STARD4, STARD8, STAU2, STK11IP, STK17B, STK32A, STOM, STRBP, STRN, STX12, STXBP5, STXBP5L, SULT4A1, SURF6, SV2A, SWI5, SYK, SYN1, SYNCRIP, SYNE1, SYNE3, SYNPO, SYT1, SYT11, SYT16, SYT2, SYT4, SYTL2, TACR3, TAF6L, TAOK1, TAP1, TAPT1, TBC1D2B, TBKBP1, TBL1XR1, TBXAS1, TCAF1, TCEAL4, TCERG1, TCP1, TCP11L2, TDRD7, TDRKH, TEK, TERF2IP, TES, TESC, TEX47, TFB2M, TFG, TGFB1, TGFB2, THAP12, THAP2, THAP3, THEMIS, THOC7, THRB, TIGAR, TIGD5, TIGD6, TIMCC, TIMM17A, TIMM29, TIMP2, TIPE2, TIPRL, TLCD1, TLE1, TLR2, TLR8, TM6SF1, TM9SF3, TMC6, TMCO1, TMEM106A, TMEM121, TMEM129, TMEM132B, TMEM132C, TMEM132E, TMEM150C, TMEM151A, TMEM167B, TMEM175, TMEM201, TMEM214, TMEM220, TMEM225, TMEM258, TMEM26, TMEM33, TMEM65, TMEM98, TMF1, TMT1B, TMUB2, TNFRSF14, TNFRSF25, TNFSF12-TNFSF13, TNNT2, TNRC18, TOMM70, TOP2B, TOX2, TOX4, TP63, TPP2, TRADD, TRAK2, TRAPPC10, TRAPPC13, TREM2, TRIB1, TRIM22, TRIM32, TRIM37, TRIM5, TRIM67, TRIM71, TRIM8, TRIP12, TRMT1, TRUB1, TSEN15, TSLIG3B, TSPAN13, TSTD2, TTBK1, TTC39B, TTC9C, TTLL7, TTN, TTPAL, TUBA8, TXNL4B, TXNRD2, TYMP, TYSND1, U2SURP, UBC, UBE2A, UBE2D3, UBE2G1, UBE2K, UBE2L3, UBE2L6, UBE2N, UBE4A, UBR1, UBTD1, UCHL5, UGCG, UGP2, UNC5B, UNC5D, UNC79, UPF1, UPRT, UROS, USO1, USP14, USP28, USP32, USP33, USP36, USP8, USP9X, UXS1, VASH1, VASN, VAT1L, VCAM1, VCPIP1, VIPAS39, VIT, VKORC1L1, VMA21, VMP1, VNN1, VPS13C, VPS13D, VPS35, VPS41, VSIR, VTA1, VWDE, WASF3, WDPCP, WDR26, WDR33, WDR7, WDR82, WFDC1, WFIKKN1, WIPI1, WIZ, WNT5A, WNT9A, WSB2, XCL1, XIAP, XKR4, XPO1, XPO4, XRCC5, YAF2, YME1L1, YPEL3, YTHDF2, YTHDF3, YWHAB, YWHAZ, ZBED1, ZBTB11, ZBTB21, ZBTB26, ZBTB46, ZBTB47, ZBTB7A, ZC3H4, ZCCHC2, ZCCHC4, ZDHHC17, ZDHHC21, ZDHHC23, ZDHHC5, ZFAND1, ZFAND2B, ZFAND5, ZFP36L2, ZFP91, ZFP92, ZMAT4, ZNF124, ZNF205, ZNF207, ZNF219, ZNF25, ZNF281, ZNF282, ZNF311, ZNF385B, ZNF414, ZNF444, ZNF493, ZNF497, ZNF500, ZNF513, ZNF516, ZNF517, ZNF546, ZNF563, ZNF567, ZNF579, ZNF613, ZNF618, ZNF626, ZNF628, ZNF646, ZNF669, ZNF738, ZNF750, ZNF793, ZNF799, ZNF804B, ZNF865, ZNRF3, ZSCAN12, ZSCAN18, ZSCAN9, ZSWIM5, ZSWIM6, ZSWIM7, ZYG11B

Column: 41398_2023_2392_MOESM4_ESM.xlsx-SCZ_DGE_Human-Differential_gene_expression_statistics_limma
Caption: significant enrichment of terms related to immunological processes, metabolism, and synaptic transmission (Supplementary Fig. **S3**)  Supplementary Table S3
Genes (1877): A2M, A4GALT, ABCC12, ABCD2, ABCG2, ABCG8, ABI1, ABI3BP, ABLIM2, ACAD11, ACADS, ACAP3, ACKR3, ACOT9, ACTB, ACTG1, ACVR1, ACY3, ACYP2, ADAM11, ADAM19, ADAMTS2, ADAMTS8, ADAMTS9, ADAP1, ADAP2, ADARB2, ADGRA1, ADGRB1, ADGRB2, ADGRE2, ADGRG6, ADH5, ADIPOR1, ADIRF, ADM, ADNP, ADO, ADRA1B, ADRA1D, ADRB1, ADTRP, AFF4, AGFG2, AGO1, AGPAT2, AGRN, AGTRAP, AHCTF1, AJM1, AK7, AKAP1, AKAP12, AKT1S1, ALDH1A1, ALDH1L1, ALDH3A2, ALG13, ALKBH2, ALPL, AMDHD2, AMMECR1L, AMOTL1, ANAPC2, ANGEL2, ANGPTL4, ANKRD10, ANKRD13D, ANKRD34A, ANKRD35, ANKRD52, ANKS1A, ANO10, ANOS1, ANTKMT, ANTXR2, ANXA2, ANXA3, ANXA7, AOAH, AP1S3, AP3S2, AP4B1, AP4M1, AP5B1, APBB1IP, APEH, APEX1, APLF, APLN, APLNR, APMAP, APOL6, AQP1, AQP9, ARC, AREL1, ARFGAP3, ARHGAP18, ARHGAP20, ARHGAP25, ARHGAP28, ARHGEF28, ARID3B, ARID5A, ARID5B, ARK2C, ARL4A, ARL4D, ARMCX6, ARPP19, ARRB1, ARRDC3, ASAP1, ASAP2, ASAP3, ASCC1, ASIC1, ASPH, ASPHD2, ASPNAT, ATAD2, ATG16L2, ATG4D, ATOH7, ATP2B2, ATP2B4, ATXN3, ATXN7L2, AUH, AVPI1, B3GALT6, B3GNT5, B3GNT7, B4GALNT1, B4GALT2, B4GALT4, BAD, BAG3, BANK1, BARD1, BBLN, BCHE, BCL11A, BCL2L11, BCL2L13, BCL3, BCL6, BCL7B, BCL7C, BDNF, BEAN1, BEGAIN, BEX2, BEX3, BICDL1, BICRA, BIRC3, BLNK, BLTP2, BLVRA, BLVRB, BMPER, BRD3OS, BRD8, BRI3BP, BRIP1, BRSK1, BSPRY, BST2, BTBD6, BTF3, BTG1, C10orf105, C12orf60, C15orf40, C17orf58, C19orf81, C1QTNF4, C1R, C1RL, C1S, C1orf159, C2CD2, C2CD3, C3orf18, C4orf50, C6orf141, C9orf78, CA10, CA11, CA13, CA4, CABCOCO1, CABLES2, CACNA1G, CACNA1H, CACNB1, CACNG4, CALCOCO2, CALHM1, CAMK1, CAMLG, CAPN15, CAPN2, CARNMT1, CARTPT, CASKIN1, CASP10, CASP7, CASQ1, CAV2, CBARP, CBFB, CBLL1, CBLN3, CBX1, CBX6, CCDC169, CCDC171, CCDC175, CCDC184, CCDC28A, CCDC3, CCDC32, CCDC59, CCDC71L, CCDC81, CCDC85B, CCDC87, CCKBR, CCL2, CCL28, CCM2, CCM2L, CCND1, CCNF, CCNY, CCNYL1, CD200, CD44, CD81, CDC42EP3, CDC5L, CDC6, CDH18, CDH22, CDHR1, CDK2, CDK5R2, CDKL1, CDKN1A, CDKN1B, CEBPB, CEBPD, CELF3, CELF5, CENPC, CENPN, CENPO, CEP120, CEP128, CEP57, CEP57L1, CERK, CERKL, CFAP43, CFAP46, CFAP54, CFAP57, CFAP69, CFAP90, CHAC2, CHAD, CHAF1B, CHCHD4, CHD2, CHI3L1, CHP1, CHRNA2, CHST10, CHST3, CHST8, CHSY1, CIART, CIB2, CIRSR, CISD3, CITED4, CLDN1, CLEC14A, CLPB, CLPTM1L, CLSPN, CLTCL1, CLU, CMBL, CMPK2, CNBP, CNIH2, CNN3, CNOT8, CNOT9, CNST, CNTLN, CNTNAP3, COBLL1, COL10A1, COL15A1, COL20A1, COL21A1, COL24A1, COL4A1, COL5A3, COL9A1, COMTD1, COPS2, COQ10A, COQ8A, CORIN, CORO1A, CORO2B, COX8A, CP, CPD, CPED1, CPLX1, CRABP1, CRABP2, CREB3L1, CREB3L4, CRH, CRHBP, CRISPLD1, CROCC, CSDC2, CSK, CSKMT, CSNK1G2, CSRP2, CSTF1, CSTF3, CTDSPL2, CTNNB1, CTNND1, CTPS2, CTU2, CTXN1, CTXND1, CUBN, CUTC, CX3CL1, CX3CR1, CXCL12, CXCL5, CXXC5, CYB561A3, CYB561D1, CYGB, CYP26B1, CYP4F11, DAAM1, DACH1, DAGLA, DBNDD1, DBR1, DCAF12, DCAF7, DCBLD2, DCLRE1A, DCP1B, DCP2, DCT, DDIT4, DENND2D, DENND4A, DENND4C, DEPP1, DERL1, DERL2, DESI1, DGAT2, DGKG, DGKZ, DHDDS, DHRS3, DHRS7, DIRAS1, DIRAS3, DLGAP3, DLK2, DLX2, DMKN, DNAAF5, DNAH6, DNAI3, DNAI4, DNAI7, DNAJB5, DNAJC11, DNAJC12, DNAJC4, DNMT1, DNMT3A, DNMT3B, DNPEP, DNTTIP1, DOCK4, DPF1, DPH3, DPP3, DPY19L2, DPYSL3, DRC11, DSC2, DSE, DSG3, DSTYK, DTWD1, DTX3L, DTX4, DUSP1, DUSP11, DUSP26, DUSP28, DUSP3, DUSP4, DUSP6, DUSP9, DYM, DYNLL2, DYNLRB1, DYRK4, DZIP1, E2F1, E2F4, EAPP, EBF1, ECE1, ECH1, ECI2, EDN3, EEF2K, EFCAB12, EFNA1, EFR3B, EGR1, EGR2, EGR3, EGR4, EI24, EID2B, EIF3D, EIF3E, EIF4B, ELAVL3, ELF2, ELFN1, ELL2, ELP5, EMCN, EME2, EML3, EMP1, EMP2, EMP3, ENPP3, ENTPD1, ENTPD7, ENTREP1, EPB41, EPHA10, EPHA2, EPHA8, EPHB2, EPHB3, EPM2A, EPM2AIP1, EPOP, ERCC1, ERGIC1, ERICH3, ERMAP, ERVMER34-1, ESAM, ESRRA, ETS1, ETS2, ETV1, ETV4, ETV5, ETV6, EVA1C, EVI5L, EVPL, EXOSC2, EXOSC7, EXOSC8, EXPH5, EXTL1, F2R, F3, F7, FAAP100, FABP5, FAHD2A, FAHD2B, FAM110C, FAM114A1, FAM117B, FAM131A, FAM133B, FAM161A, FAM168A, FAM174B, FAM174C, FAM181A, FAM185A, FAM20A, FAM219B, FAM3C, FAM43B, FAM78A, FANCI, FASTK, FBLN2, FBLN7, FBXL13, FBXL18, FBXL19, FBXL6, FBXO17, FBXO21, FBXO34, FBXO4, FBXO40, FBXO41, FBXO9, FBXW2, FBXW5, FCHO2, FCRLB, FDXACB1, FEM1C, FERMT1, FERMT2, FEZ2, FGF2, FHIP1A, FHL1, FHL2, FILIP1L, FJX1, FKBP5, FLI1, FLRT1, FMNL1, FNDC3B, FNDC4, FNDC5, FNIP2, FOXG1, FOXO3, FREM3, FRMD6, FRMPD1, FRMPD3, FSTL1, FTO, FUBP1, FZD4, FZD5, FZD7, G2E3, GABRD, GABRE, GABRG3, GADD45A, GADD45B, GAL3ST4, GALK2, GALM, GALNT16, GALNT2, GALNT3, GALNT9, GAN, GAS2L1, GAS2L3, GASK1A, GCHFR, GDF10, GDF11, GEMIN5, GFPT2, GFRA2, GGN, GIMAP7, GIMAP8, GK, GLCCI1, GLIS3, GLRX, GLRX5, GLT8D1, GLYCTK, GMEB1, GMEB2, GMNN, GMPR, GNAL, GNG4, GNG7, GOLPH3L, GPD1L, GPHRA, GPR137, GPR137C, GPR149, GPR155, GPR17, GPR183, GPR26, GPR3, GPR4, GPR6, GPR61, GPR68, GPR88, GPS2, GRAMD1A, GRAMD2A, GRAMD4, GRK2, GRK5, GRM2, GRM5, GRPR, GSAP, GSE1, GSK3A, GSTM3, GSTM4, GTF2A1, GTF2B, GTF2E2, GUK1, GXYLT2, H1-0, H1-10, H1-3, H2AJ, H2AZ1, H2AZ2, H2BC13, H2BC15, H2BC26, H3C10, H4C5, HACL1, HAP1, HAT1, HAUS3, HAUS6, HAUS8, HBB, HCFC2, HCN2, HDAC8, HDHD3, HEATR3, HEBP1, HEBP2, HECA, HELLS, HELZ2, HERC3, HERC6, HES4, HEXIM1, HHEX, HIF1A, HIF3A, HIGD1B, HILPDA, HIVEP2, HLF, HMGA1, HMGB2, HMGCLL1, HMGN2, HMGN3, HMGN4, HMGN5, HNF4A, HNMT, HNRNPC, HNRNPD, HNRNPF, HNRNPK, HNRNPR, HOMER1, HPSE2, HR, HRAS, HRK, HSF2, HSF4, HSPB8, HSPBP1, HTATSF1, HTR1D, HTR5A, HUS1, IBA57, ICAM1, ICMT, IDNK, IER2, IFITM1, IFITM2, IFITM3, IFNLR1, IFT25, IFT54, IFT56, IFT74, IGDCC4, IGF1, IGFBP5, IGFBP6, IGFBP7, IGSF21, IGSF6, IGSF9B, IKZF2, IL18BP, IL1R1, IL34, IL4R, ILDR2, IMMP2L, IMPA1, IMPDH2, INF2, ING1, INKA1, INKA2, INPP5D, INSYN1, INTS10, INTS12, IP6K2, IQSEC1, IQSEC3, IQUB, IRAK1, IRAK2, IRGQ, IRS4, ISG20, ITGAX, ITGB4, ITIH5, ITPKB, ITPKC, ITPRIPL1, JADE1, JADE2, JAG2, JAK2, JAK3, JCAD, JMY, JOSD1, KANTR, KAZALD1, KBTBD6, KCNA1, KCNA2, KCNA5, KCNB1, KCNC3, KCNE4, KCNF1, KCNH2, KCNIP3, KCNJ11, KCNJ16, KCNK1, KCNK10, KCNK12, KCNK3, KCNN1, KCNS3, KCNV1, KCTD17, KCTD8, KDM1A, KDM3A, KDM5A, KDM6A, KIAA0040, KIAA0586, KIAA1549, KIF11, KIF19, KIF21B, KIF26B, KIF9, KIFC3, KLF10, KLF15, KLF5, KLHDC9, KLHL15, KLKB1, KMO, KMT5A, KNCN, KNTC1, KPNA5, KPNA6, KPNB1, KRABD4, KRIT1, KRT5, L2HGDH, L3MBTL4, LAMB3, LANCL2, LANCL3, LAPTM4A, LARGE1, LASP1, LBH, LDB2, LDHA, LDHB, LDLRAD4, LDOC1, LGI2, LGI4, LGR6, LHFPL6, LIMK2, LIN7A, LINGO1, LINGO2, LINGO3, LIPH, LMNB1, LOC728392, LOX, LOXHD1, LPAR5, LPAR6, LPIN1, LRCH4, LRFN3, LRMDA, LRP2BP, LRP3, LRP8, LRRC23, LRRC24, LRRC4, LRRC75A, LRRC8C, LRRC9, LRRN1, LRTM2, LRWD1, LSM6, LSR, LTA4H, LTBP1, LTC4S, LUM, LURAP1L, LXN, LYL1, LYNX1, LYPD1, LYPD5, LYPD6, LYPD6B, LYPLA1, LZTS1, MACO1, MACROD1, MACROH2A1, MAF, MAFG, MAFK, MAGEH1, MAGI3, MAML3, MAN1A1, MANBA, MAOB, MAP2K3, MAP3K1, MAP3K21, MAP3K6, MAP3K9, MAP4K2, MAP4K3, MAPK13, MAPK14, MAPK3, MARCHF3, MARCHF4, MARK2, MARVELD1, MAS1, MAT2B, MATN2, MBD3, MC1R, MC4R, MCF2L, MCHR1, MCL1, MCM6, MCOLN1, MCRIP1, MDGA1, MDK, MED18, MED19, MED30, MED9, MEIS3, MEPE, METTL14, MFAP3, MFGE8, MFHAS1, MFN2, MGAT4B, MGLL, MGST1, MIA2, MICAL1, MICAL2, MICOS10, MID2, MIDEAS, MIGA2, MIOS, MISP3, MKRN2, MLEC, MLST8, MMD, MMD2, MMP17, MMP2, MMP24OS, MMUT, MN1, MNS1, MPEG1, MPHOSPH10, MPND, MPP3, MPPED2, MR1, MREG, MRFAP1, MRPL10, MRPL44, MRPL46, MSANTD3, MT1M, MT1X, MT2A, MTARC2, MTHFD2, MTM1, MTMR11, MTREX, MTSS2, MVD, MVP, MX1, MYCT1, MYD88, MYH7, MYL3, MYO9A, MZF1, N4BP2, N4BP2L1, N4BP3, NAA35, NAA40, NAAA, NAB2, NACC1, NALF2, NAMPT, NANOS1, NANS, NAT14, NCLN, NCOA1, NCOA5, NCOR2, NDP, NDUFAF8, NECTIN1, NEDD4, NELL2, NETO2, NEURL1, NEUROD6, NEXN, NFIC, NFIL3, NFKBIA, NFKBID, NFKBIZ, NFRKB, NGB, NGDN, NGFR, NHLRC1, NID1, NIM1K, NIPSNAP3B, NKX1-2, NLRP1, NOL3, NOL4L, NOL9, NONO, NOTCH3, NPAS4, NPHP1, NPM1, NPRL3, NPTX2, NPTXR, NR1D1, NR2C2AP, NR3C1, NR4A1, NR4A2, NR4A3, NRARP, NREP, NRXN2, NSMCE2, NTAQ1, NTHL1, NTNG2, NUB1, NUCB1, NUDC, NUDT10, NUDT11, NUDT16, NWD2, NXPH3, NXT1, NYAP1, OCRL, ODAD2, OGA, OLFM1, OLFML3, OLR1, ONECUT2, OPA3, OPRD1, OPRK1, OPRM1, OR2AG2, OR3A2, ORAI2, OS9, OSBP2, OSBPL11, OSBPL3, OSMR, OSTN, OVOL2, P2RX5, P2RY12, P2RY13, P3H4, PABIR3, PABPC1L2A, PABPC5, PAICS, PAIP1, PALM2AKAP2, PALM3, PANX2, PAPOLG, PAPSS1, PAQR3, PARD6A, PARK7, PARP9, PBDC1, PCBP3, PCDH11X, PCDH12, PCDH17, PCDHAC1, PCDHB16, PCDHB4, PCDHB7, PCDHB9, PCDHGA2, PCNX3, PCSK1, PDCD2, PDCD6, PDE10A, PDE5A, PDE9A, PDGFB, PDGFRA, PDHB, PDK1, PDLIM1, PDLIM4, PDP2, PDPN, PDRG1, PDYN, PDZRN3, PEG10, PER1, PER2, PEX1, PFN1, PGAM5, PGK1, PGM5, PGP, PHACTR1, PHC3, PHF11, PHF20, PHF24, PHF3, PHOSPHO1, PHTF2, PIAS1, PIK3R5, PIM1, PIP5K1A, PIP5K1C, PIP5KL1, PITPNA, PKIA, PKMYT1, PKN1, PLA2G5, PLAAT4, PLAUR, PLCD1, PLCE1, PLD4, PLD5, PLD6, PLEKHA1, PLEKHA4, PLEKHF1, PLEKHJ1, PLEKHO1, PLGLB1, PLIN2, PLIN3, PLIN5, PLK4, PLN, PLOD2, PLP2, PLS1, PLSCR1, PLSCR4, PLXDC1, PLXNA1, PLXNA2, PM20D2, PML, PMPCB, PNLDC1, PNMA2, PNMA6F, PNOC, PNRC1, POLI, POLK, POLL, POLR1D, POLR1E, POLR1G, POLR2C, POLR2E, POM121C, POT1, POU3F1, POU3F3, POU6F1, POU6F2, PPARG, PPAT, PPEF1, PPFIA1, PPIL2, PPIL4, PPM1F, PPM1J, PPM1K, PPP1CA, PPP1R12C, PPP1R13L, PPP1R14C, PPP1R37, PPP1R3B, PPP2R2C, PPP6R1, PPWD1, PRAG1, PRDM10, PRELID2, PRIM2, PRKAB2, PRKD1, PRKG1, PRKX, PRNP, PROB1, PROM1, PROS1, PRPF40A, PRR7, PRRT3, PRSS3, PSAP, PSIP1, PSMB4, PSMD10, PSMD2, PSME2, PSME3, PSRC1, PTGES2, PTGR1, PTGS1, PTPN13, PTPN14, PTPN2, PTPRB, PTPRE, PUSL1, PXDC1, PXN, PYROXD2, QARS1, QPCT, QPRT, QRFPR, R3HDM2, RAB15, RAB1A, RAB21, RAB27A, RAB35, RAB3D, RAB40C, RAB9B, RADIL, RAE1, RAI1, RALA, RALGDS, RANBP17, RAPGEF1, RASD1, RASGRF1, RASL10A, RASL11B, RASSF3, RASSF4, RASSF5, RBBP5, RBBP7, RBFOX3, RBM11, RBM15, RBM42, RBMX2, RC3H1, RCL1, RCN3, RCSD1, RELB, RELL2, RERGL, REV3L, REXO1, REXO5, RFESD, RFTN1, RFX4, RGL1, RGS12, RGS5, RGS8, RHBDL3, RHOBTB2, RHOC, RIMKLA, RIMOC1, RIMS1, RIOK1, RIOK3, RIPOR2, RLF, RMDN3, RMI1, RMND5B, RNF10, RNF112, RNF113A, RNF133, RNF144A, RNF157, RNF166, RNF181, RNF19A, RNF215, RNF227, RNFT2, RNLS, ROBO3, ROCK1, ROM1, ROR2, RPA1, RPE, RPGR, RPH3A, RPL26L1, RPL39L, RPL4, RPRM, RPS6KA3, RPS6KA5, RPS6KC1, RPS6KL1, RPSA, RPUSD1, RRAGB, RRM1, RSBN1, RSRC2, RTCB, RTKN2, RTL6, RTN2, RTN4R, RTN4RL2, RTP1, RUBCNL, RUNDC3A, RWDD2A, S100A10, S100A6, S100PBP, S1PR3, SALL3, SAMD10, SAMD5, SANBR, SAP30BP, SARM1, SART3, SBDS, SBK1, SCAPER, SCN9A, SCNN1D, SCRT1, SCUBE1, SDC4, SDHAF1, SEC22B, SELENOM, SELPLG, SEM1, SEMA3A, SEMA3F, SEMA3G, SEMA4B, SEMA5A, SERGEF, SERHL2, SERPINB1, SERPING1, SESN1, SETDB2, SEZ6, SF1, SF3B2, SF3B3, SFTPD, SFXN1, SFXN4, SGMS2, SH2B3, SH3BP1, SH3BP5, SH3GL1, SH3RF1, SHC3, SHISA5, SHMT1, SHROOM3, SLBP, SLC10A4, SLC11A1, SLC11A2, SLC14A1, SLC19A1, SLC20A1, SLC25A15, SLC25A38, SLC25A44, SLC25A45, SLC25A51, SLC26A11, SLC26A4, SLC27A2, SLC27A4, SLC2A4RG, SLC35A4, SLC35C1, SLC35F2, SLC35G1, SLC36A1, SLC38A5, SLC39A14, SLC40A1, SLC44A3, SLC45A4, SLC4A8, SLC5A8, SLC68A1, SLC6A15, SLC7A2, SLC8A3, SLC9A8, SLC9D1, SLCO2A1, SLCO4A1, SLIT2, SMAD1, SMAD3, SMAD9, SMARCA1, SMCHD1, SMCO4, SMG1, SMIM18, SMIM19, SMIM43, SMIM45, SMNDC1, SMPD3, SMURF1, SND1, SNIP1, SNORC, SNRNP27, SNRPA, SNW1, SNX25, SNX27, SNX31, SNX7, SOBP, SOCS3, SOCS7, SOD1, SOD3, SOHLH1, SORL1, SOSTDC1, SOX1, SOX12, SOX15, SOX4, SOX6, SPACA9, SPATA17, SPATA2L, SPATA6L, SPEF1, SPEG, SPG21, SPHK2, SPNS2, SPRED2, SPRED3, SPRING1, SPRN, SPRY2, SPRY4, SPTSSA, SRCIN1, SREBF2, SRF, SRP54, SRPK1, SSBP2, SSBP4, SST, ST3GAL2, ST6GAL1, ST8SIA2, ST8SIA5, STAR, STARD8, STAT3, STAT4, STIM2, STK4, STK40, STOM, STRADB, STRN4, STUM, STYXL2, SUCNR1, SULF2, SUPT20H, SUPT6H, SYBU, SYCP2L, SYNDIG1, SYNGAP1, SYNGR1, SYNPO, SYNPR, SYT10, SYT12, SYT5, TAF13, TAFA5, TAGAP, TAGLN2, TAL1, TAMALIN, TANGO2, TATDN2, TBC1D15, TBC1D22B, TBC1D30, TBCA, TBCB, TCAF2, TCEA3, TCEAL2, TCEAL3, TCTA, TDP1, TDRD9, TEAD3, TEC, TECTA, TET3, TEX9, TFDP1, TGIF1, THAP10, THUMPD3, THYN1, TIAM1, TIAM2, TICAM1, TIFA, TIGAR, TIGD2, TIMCC, TIMM13, TIMM29, TIMM44, TIMM50, TIMM9, TIMP1, TIMP2, TIPARP, TIPE3, TLCD2, TLCD3B, TLCD4, TLL2, TM7SF3, TMBIM1, TMED10, TMEM100, TMEM101, TMEM107, TMEM121, TMEM121B, TMEM151B, TMEM158, TMEM161B, TMEM167B, TMEM169, TMEM176A, TMEM176B, TMEM178B, TMEM184B, TMEM192, TMEM198, TMEM205, TMEM215, TMEM223, TMEM229B, TMEM234, TMEM243, TMEM245, TMEM271, TMEM38A, TMEM39B, TMEM52B, TMEM74, TMEM86A, TMLHE, TMOD1, TMPO, TMPRSS3, TMPRSS5, TMSB10, TMSB15B, TNFAIP1, TNFRSF10B, TNFRSF11B, TNFRSF13C, TNFRSF1A, TNFSF10, TNFSF9, TNIP2, TNKS, TNRC18, TNS3, TOMM40L, TOX, TPBGL, TPST1, TRADD, TRAF3, TRAF3IP2, TRAF5, TRAF6, TRAF7, TRAK2, TRIB2, TRIM17, TRIM21, TRIM24, TRIM25, TRIM4, TRIM46, TRIM5, TRIM54, TRIM67, TRIP10, TRIQK, TRMT9B, TRPC3, TRPC4, TSC22D1, TSLIG3C, TSPAN17, TSPAN19, TSPAN2, TSPAN33, TSPYL1, TSTD3P, TTBK1, TTC23, TTC27, TTC33, TTC5, TTC9B, TTI2, TTL, TTPAL, TTYH3, TUBA1C, TUBB6, TUFT1, TWIST1, TXK, TXNDC16, TXNL4A, TXNL4B, TYMP, TYW1, TYW5, UBASH3B, UBE2D4, UBE2E2, UBE2E3, UBE2L6, UBE2Q2, UBL4A, UBL7, UBTF, UBXN6, UCK2, UCKL1, UHRF1, UHRF2, ULK3, UNC50, UNC79, UPF1, UQCC4, UQCC6, UQCR11, USB1, USE1, USP12, USP13, USP6NL, UST, UTRN, UXS1, VANGL1, VASH1, VASH2, VAT1L, VGF, VGLL4, VILL, VIPAS39, VIPR1, VIT, VSX1, VWA5A, VWA5B2, VWC2, WASL, WBP1, WBP2NL, WDPCP, WDR1, WDR19, WDR25, WDR54, WDR75, WDR89, WFS1, WIPF2, WIPF3, WNT10A, WNT7A, WRN, WSB2, WTAP, WWC1, XK, XKR7, XKR9, XPNPEP1, XPO6, XRCC5, XRN1, XYLT1, YAP1, YARS1, YBX3, YJEFN3, YKT6, YPEL1, YPEL4, YPEL5, YTHDF1, ZBTB16, ZBTB46, ZBTB5, ZBTB7A, ZC3H6, ZC3H7B, ZC3HAV1, ZCCHC18, ZDHHC15, ZDHHC16, ZDHHC22, ZDHHC23, ZDHHC5, ZDHHC6, ZDHHC8, ZFAND1, ZFHX2, ZFP82, ZFYVE19, ZIC1, ZIC4, ZMAT5, ZNF106, ZNF107, ZNF12, ZNF160, ZNF189, ZNF197, ZNF219, ZNF224, ZNF230, ZNF254, ZNF256, ZNF257, ZNF264, ZNF267, ZNF292, ZNF331, ZNF346, ZNF354A, ZNF385A, ZNF385D, ZNF395, ZNF420, ZNF430, ZNF433, ZNF438, ZNF441, ZNF460, ZNF468, ZNF469, ZNF470, ZNF483, ZNF511, ZNF512, ZNF521, ZNF550, ZNF568, ZNF576, ZNF595, ZNF598, ZNF610, ZNF641, ZNF654, ZNF713, ZNF721, ZNF724, ZNF726, ZNF730, ZNF749, ZNF772, ZNF774, ZNF791, ZNF793, ZNF804B, ZNF805, ZNF81, ZNF831, ZNF865, ZNF888, ZNF92, ZNRF1, ZRANB3, ZSWIM4, ZUP1, ZXDB, ZZZ3
